Paper: PMC7545140 (part 2 of 3)
Gene lists read by software from the paper's tables and supplementary files (Rummagene). Names were converted to human gene symbols, whatever the organism studied; row order is not kept.

Column: supp_gr.252106.119_Supplemental_Table_S5.xlsx-Supplemental_Table_S5-Unnamed_12
Caption: Supplemental Material
Genes (276): SMC6, EYS, TOGARAM2, EEF1AKMT3, SYNRG, CHD9, KLC2, LRMDA, CPS1, ATP5ME, SLIT3, MAML3, CDH13, FGF14, METTL1, TSC22D1, PRRC2C, KHDRBS2, DNAH17, KCNS3, ATP23, PCSK2, NIM1K, CNIH3, MGAT4C, ORC4, SDC2, CCDC50, CLIC5, APPBP2, LRRC9, GALNT18, SLC12A7, SLC25A3, NTRK3, RDH14, ASAP2, FARS2, DDX1, MNDA, CNTNAP2, LSAMP, LINGO2, CTNND2, CCSER2, DPYD, CUL2, EZH2, PIP4K2C, TTC28, DLG2, ROR2, ADGRG2, STAU2, PDE8B, IQCJ-SCHIP1, ERBB4, OSR1, CDH23, MTNAP1, TBCD, GAPVD1, DNAH5, SCARB1, TENM3, ATP6V0A1, BAZ2A, ELAVL2, IFRD1, SNX29, HGF, MOCS2, SMAD2, PDE11A, SPAG16, MARCHF9, SLAIN2, ZBTB20, NUMA1, AHRR, RMDN2, CAMTA1, SLC6A3, CMC1, SPTBN1, CSMD3, NRP2, SPDYA, ERC1, HHAT, ELMO1, LRATD1, SOX5, ZBTB35, ZRANB3, KIR2DL4, NOS1, TOP6BL, SLC14A2, SLC6A19, FMN2, NBAS, PTPRG, CDH4, PSD3, CYTH1, MACROD2, ASTN2, EDA, PDE4D, CHRM3, PPP1CB, LRP5, GLRA3, ENOX1, SLC41A3, ANK2, KIF5A, SMYD3, ANXA2R, CTNNA1, NT5C1B, TMEM151A, PTPRE, INHBC, CCDC200, TOX, SCNN1D, FSTL4, ADAM29, AVIL, TSPAN31, MYCN, MAP4K4, ZNF804A, MRGPRF, EPB41L4A, CYTH3, IMMP2L, PTPRD, CDH18, WWOX, NKAIN2, TCF4, CDK6, KIRREL3, RERE, ATP8B1, PRH1, TMEM100, RNF2, MAP4K3, CDKAL1, CTNNA2, CELF2, MGA, PDE4DIP, AUTS2, SNX32, SOX6, INPP4B, YPEL1, SLC6A18, ANKRD11, KCNIP1, MEGF9, TRAPPC9, FGF13, GRIN2A, COL23A1, MSGN1, TRMT61B, FHIT, CADM2, ARHGEF33, SND1, MECOM, RBFOX1, C1QTNF12, GRIK2, PADI1, ADAMTS17, MAGI3, QTGAL, KLHL29, MRGPRD, PC, PPFIA1, UNC5D, TPCN2, ANKRD17, ABR, SNX30, GREB1, NRXN1, LPIN1, TSFM, RBFOX3, CLIP4, PLIN4, PLB1, PTPRT, FLOT2, DLGAP2, BRINP3, TRIO, NALF1, TBL1XR1, MUS81, LRP1B, ASH1L, YIF1A, NT5C1B-RDH14, ADARB2, KANSL1, RIN3, ZNF804B, VSNL1, TCF7L1, CHURC1-FNTB, RBMS3, CTDSP2, ANKS1B, NAALADL2, PDE6D, TRAPPC4, TMTC2, THSD7B, AGAP1, PRKG1, PCDH15, ZFHX3, ROBO2, WDR43, CNTLN, PTPRN2, NFIB, CLPTM1L, BAIAP2, RYR2, SLC9A3, PDE7B, TERT, CCSER1, RAB1B, SCHIP1, PRH1-TAS2R14, PCARE, DMD, CNIH2, CACNA1C, GABRG3, HMGA2, ALK, DPP6, XPO1, CAPN13, CYRIA, TMEM132B, SCOC, ZFAND3, ADAMTS6, STK32A, CTSW, TMEM117, GEN1, DISC1, TRHDE, MRPL36, PTPRS, MAGI2, NDUFS4, PAM, INTS11, RAD51AP2, OSBP2

Column: supp_gr.252106.119_Supplemental_Table_S5.xlsx-Supplemental_Table_S5-Unnamed_16
Caption: Supplemental Material
Genes (2261): PECR, RERE, MRPL45, WIPF2, BLOC1S4, IFI35, TMEM235, CHERP, PHF19, CACNG3, H3C15, FAM89A, DCLK3, PLEKHG6, SPIRE1, R3HDML, ANTXRL, SPRED3, H3-3B, FIBP, ACLY, CLCA1, MPO, OR2Y1, ATP5MC1, KIR2DL1, CHMP2B, PTPRF, EVPLL, MLC1, TEN1, DEFB1, GIP, ITK, TULP3, ACY3, CCR5, PIGS, CCNL2, MRFAP1L1, FBF1, OR2T10, DMRT1, PRKCD, SLFN5, GTF2H2C, TMEM234, PTGES3L, AP2A2, ANGEL2, ISX, C1orf52, EVI5L, AVP, TBKBP1, AADAT, ESM1, FCRL6, DEFA6, HIKESHI, CCL28, DEDD2, HAVCR1, FCER2, AMY2A, ADAP2, DNAAF8, CDK5RAP3, DDX52, VPS11, LINC02210-CRHR1, ALG8, SPPL2C, CAPN13, FGF18, TIMP4, CA6, BCL10, GALNT16, DNAJC4, BIVM-ERCC5, TMEM145, QSOX1, CAND2, GPR33, CKMT1B, MCC, RTL5, PGA5, KIR3DL1, ZNF20, EMD, SUPT6H, ZNF287, CHURC1-FNTB, ANKRD30BL, MYBPHL, DLST, MXD3, PNOC, P2RY14, PRKAA2, RPSA2, CDK11A, TEAD3, CD160, ERC2, METTL2B, CD96, YBX1, NPLOC4, BNIP3, TINAGL1, ARHGEF16, ATP5ME, RFFL, CENATAC, CCL16, SNTB2, SDSL, POLR3K, GCK, PROX2, NMRAL1, UNC45B, TTI1, TMEM151A, CYP4A22, RFESD, KMT2A, MYH3, HGS, POU2F2, SLC3A1, CRABP2, SLC22A10, RELA, E2F6, GAST, ALDOC, MRI1, FBXL20, IFNA16, TUBA1B, SDS, OTOF, GGACT, CTXN3, POLRMT, FLRT3, MRPL48, PTPN23, RAD51AP2, HDAC2, ZNF627, KIAA1191, PTH1R, EFL1, CLEC4G, CENPA, SYNGR2, CDK7, OR51A4, HSD17B7, COBLL1, SPDYE5, SH2D6, HAL, ADAMTS20, FGF19, SH3GL1, ACO2, CENPS-CORT, UBN1, TMEM151B, BHLHE40, RARA, CREBRF, RBM10, HSD17B6, TUBGCP2, KDM5B, ATXN2, TBX10, SERPINB5, CPLANE2, ICE1, C3orf38, SHISA3, S100B, LCE1F, CNOT11, H6PD, PTH, TTC27, PRSS57, ANAPC15, TSLIG3C, SRP9, SKAP2, OR4D2, NRP2, SLC27A5, CYB5D1, AKAP8, AOC3, CBLC, FBXL2, MZT1, EFCAB7, KIR2DS4, NDUFS8, HAUS6, KPNA6, NAP1L4, NLK, BCR, BDP1, FNDC9, LGALSL, RAB11FIP2, WASHC3, EPS8L3, CDH10, HADHB, SH3YL1, MAML3, ACP1, RIMBP3C, MARCKSL1, TUBE1, DSCAM, H3C13, FNDC8, TMEM98, IFNA10, SYF2, TBC1D3H, RHEBL1, KBTBD13, TP53BP1, MFAP2, TNFSF8, PMF1, CFAP43, ADAMTS15, MYCN, CCNJL, NUMA1, THRAP3, USP17L19, EHBP1L1, STRADB, ATG2A, CDC37L1, CCDC154, TRNAU1AP, CCDC137, RAD51D, LCE1A, SOD1, NES, ATRX, ARL4D, RPL19, PRAMEF6, OS9, TEX30, RD3L, ZNF367, TMEM169, MEGF8, NTRK1, KRTAP4-7, KRT14, ZSWIM4, KRT40, CCL18, ST6GALNAC1, DNAH5, RNF19B, RGR, OR6C74, MRPL38, C2orf92, PRAMEF2, CNTN2, NSRP1, OR10A3, BORCS6, RAPGEFL1, PACS2, CBX8, MBLAC2, POTEA, GJC1, BRD4, CA4, SLC25A11, HIGD2A, TBC1D25, HMGCL, REEP3, CDK11B, JHY, SCUBE3, C1QTNF3, FAM76A, CA1, NCR1, RND2, RHEB, RFT1, NRIP2, PSRC1, ANKRD17, CORO6, LTBP3, SLC7A6OS, ZNF823, ERCC8, TSR2, CD209, NUTM2A, VPS8, POLR2J2, OR13C5, FRMD4A, RHEX, ATAD3A, DRD1, FUNDC1, PEX1, ADAM8, PPP3CA, KRTAP3-1, ECHS1, HDAC1, LTO1, HK2, CUL7, KLHL25, PKD1L3, MRTO4, NRDC, TSPAN31, PSG1, PLEKHM1, KCNK7, SLC2A7, FAM133B, FBLIM1, CA2, MRPL40, SCO1, CCDC200, ATP6V0E1, LRP5, FAM222A, CNEP1R1, CDK12, SLAMF7, B3GALT2, CST3, KRTAP5-11, LIN28A, EIF4H, BCL2, CALR3, TRIM49B, CHD2, YTHDC2, MAP2K2, RNFT1, IFI6, CLEC2D, SEMA3G, ADAM15, AMN1, RHD, YJU2, CTNNA3, DNASE2B, KRTAP1-4, GZMA, LAMTOR1, SFPQ, OR1L4, TMEM82, ACSBG2, HOXB13, DCST2, KRTAP2-4, PGM1, MFSD8, TMEM106A, ITM2C, SYVN1, PTGER3, P2RY13, PFAS, PSME3, SUPT7L, VAMP2, CENPS, CHID1, SEMA4F, ITGB3BP, HOXC12, ASPNAT, YPEL2, UBTFL1, BGLAP, EPO, CNGA1, SWAP70, CCIN, FOLR1, ESCO2, SDC1, CNP, UNKL, FANCE, CFAP276, ARV1, CHURC1, SH3RF2, GP1BA, LAP3, DMTN, CFHR3, SIPA1, SSX3, SLC35D2, EPX, PYDC2, DUSP23, RAB3IL1, UBE2M, GBP6, SGTB, TP53AIP1, DOK2, MYO1D, DEFB108B, PIP5K1A, RAB34, CASP9, AFTPH, TRIP13, KPRP, RNASEH1, STAT4, ASIC2, CDC42BPG, KLF2, DDI2, ENAH, GARIN1B, OR2T34, MAP1S, MARCHF6, CEP44, RNF130, IGF2BP1, OPRD1, NCKAP1, CDC42EP2, PRR19, PDGFB, SF3B2, CRTAM, S100A9, KGD4, CYRIA, TMEM204, SETD6, AGBL4, PLA2G2F, LTF, COL23A1, OR4D1, RGN, FAM193B, SCN1B, CDK4, PRSS50, UQCR10, TP53, ITGA2, ERG, SLC66A1, GRK5, PIPOX, ITPRIPL2, TRIM32, PMF1-BGLAP, NME7, GCNT4, NWD2, CACNA1D, GRAP, CST9, SLC38A5, FGF16, ATG12, GRXCR1, OR56A5, PPFIA1, CFTR, MIER2, RIC3, HP, KDSR, HOXC13, IFT80, ZNF69, GOLGA8B, CENPK, KRTAP2-1, AGAP2, OSBPL7, SUCLG2, RBL2, MCTS1, AURKC, SLC12A6, S100A8, TRIM16, ENSA, PHLDA2, TMIGD2, ZFP69, OR52J3, KRTAP1-1, DUXA, CTTNBP2NL, FBXO21, SOX30, TTC8, USP17L28, BPNT1, CDIP1, IL15RA, SPIRE2, ROBO2, HES7, SHD, LYRM9, UBXN11, ZNF454, VSNL1, CNST, HSPB9, RNASEH2C, WDR12, CNTD1, SP100, RASGRP4, OR51A2, HNRNPCL1, ZNF805, ANKRD31, NAALAD2, DHX57, HIRA, ZNF444, ADGRE3, SRD5A1, KCNH6, ANKRD16, RRM2, PBXIP1, CAPN14, SLC25A34, WBP2, PWWP2A, TARP, PYGO2, CYP27B1, SPDYE1, MDK, PHF12, FOXD4L6, TRAPPC13, FSTL3, LMTK3, PRAMEF10, CLHC1, DHH, PLCD3, NLRP10, MN1, MAST4, MGAT4B, TRMT61B, ZDHHC11, TFB2M, ODAD3, PRAMEF11, GLRA2, STIP1, FOXJ3, ISL1, GLRX2, EXOC6B, HLX, BMAL1, PACS1, FCRL4, CHRNE, H2AC20, TMEM248, ZMYM5, SLFN12, CALCOCO1, PLIN2, VWC2, CALML3, OR6C75, TMEM50A, LCE1D, HIGD1B, SDR9C7, TMEM88, CD48, PSPC1, SFXN1, DUSP3, RAB5C, TCIRG1, ZNF385C, ASAH2, H2AC19, GSTT2, OXT, TSSK3, NUP54, RNF7, PRKCI, FOXD3, GMEB1, ZNF695, JAKMIP1, C19orf53, PSMG2, PUS3, TMEM38A, S100A12, STRC, KIR3DL2, MSH3, NICOL1, TMEM143, EMX1, COPZ1, DSEL, ZNF625, TBC1D3C, TAF15, C22orf39, NDUFA2, LYZL6, GALK1, TBC1D9B, KRTAP1-5, SH3BP5, KCNRG, PRSS58, DNAAF19, SSU72, SACK1G, CXADR, TMEM79, CORIN, EYA3, ST6GALNAC6, LDHAL6B, USP17L12, UBR1, ARL5C, UBA1, TUB, DISP1, ANO1, PROKR1, RPL27, TCTN3, MAPK8IP3, RPL26L1, FANCL, ZNF653, AGBL1, SERPINB6, UGT2B11, ZNF157, USP17L17, MACROD1, CRIPTO, YPEL5, UQCC5, ZNF354A, TMEM267, C17orf75, PCF11, ZBED8, KRTAP2-3, INHBE, LRRC14B, C8orf88, EIF3F, TAF1A, PLXDC1, SLC35E1, RPN2, BAZ2A, PRR32, CRLF3, VEGFB, SPATA6L, ANKRD65, PSME4, PSG11, OR1K1, ROGDI, KRTAP5-8, UBXN8, TMEM62, SCARB2, RBPJL, NHSL2, TRMT112, FOXN1, ULK2, NET1, FRG2B, RHOA, RPL23A, ZNF526, HNRNPH3, ELAVL3, SDF2, SELENOH, STPG4, OR13A1, MIA3, TERB2, STK32A, SAMD9L, DPAGT1, ING5, RNF14, FAM151B, PLK4, RGL3, GPI, FAM229B, KRTAP5-10, GAS2L2, CRP, SIMC1, KCNB2, MRPL20, ADHFE1, ZNF718, GALP, AIDA, ZMAT2, KCNS3, JAKMIP3, TRAK2, GRXCR2, CDKN2B, RNF121, SLC12A3, DBNL, SUZ12, NUTM2B, ASPG, PRAMEF1, ZNF23, TIPE2, YIPF6, GGCX, ZMYND11, CROCC, CEP68, TUBG2, KMT5B, WSB1, HILPDA, ZNF575, PGA3, ARHGEF5, SLC35E2B, SLC5A5, ZMYM4, MASTL, UNC93B1, GBP2, D2HGDH, YWHAQ, SETD7, GOLPH3L, CRIP1, SERPINB9, OR13C3, CREB3L4, OR6C1, BIRC5, AURKB, YME1L1, VAMP5, SLC35B2, LHCGR, QRFPR, NPEPPS, ECSIT, ADGRV1, EPHB3, HTT, SMIM7, CHST4, TCP11, NIPAL4, TENM3, SEMA6C, LGALS9C, OR56B4, OR13C9, BOLA1, FAR2, LARP6, PFN1, PGAM2, BTNL9, IFNA17, SLAMF1, CDKL4, TLR6, LOC391322, WNT3, CPSF6, AGMAT, GPR150, JMJD6, MAML1, PSG9, C1orf198, MEN1, ATXN7L1, UBALD1, QTRT1, AEBP1, KLHL11, PLPP3, TMTC3, EPB41, IL40, PDLIM7, CDO1, POLR3A, CADM2, B4GALNT1, USP17L13, SAMD13, C1QTNF2, LPGAT1, PRCC, MYO3B, NAIF1, CLEC18B, CAVIN1, FMNL1, SSX4B, MACO1, LTC4S, SPMAP2, DDT, SMYD3, PLN, BRD9, ACOX2, EIF1, CCKBR, ADGRF1, TLX3, MED1, ISCU, GGNBP2, SLC6A3, TRIO, TRIM23, DPYSL5, HMG20B, TLR1, CBX5, SPATA31A5, CDC42SE1, RNF207, ZNF654, UBXN6, MRPL33, WDR43, MLLT3, RPS7, ODAD1, CD3D, UQCC4, WWC2, SCART1, RPS6KA4, CCL4, RABAC1, PAG1, OLFML1, MSL1, F2RL1, PAPOLG, USP39, SSBP2, ZMYM2, CST9L, GTF2E2, SDHA, ROCK2, CNN1, RNF181, KCTD4, TCAF2, NWD1, CD14, MVK, GATA3, RCC2, AFMID, FAM222B, MEOX1, DHX58, ASF1A, ZNF787, SMTNL1, RAB1B, TPPP, NSD1, ZNF440, VPS50, GIGYF1, CCNG1, ATG4B, KAT2A, TNNC1, MATR3, TXNL1, ZFP62, DRD5, MRPS24, KRTAP4-9, TP53BP2, MC1R, AMY1C, KLC4, RDM1, SEZ6, WDR17, GSN, GORASP2, TFEB, SH3TC2, SLFN11, CETP, TOR3A, GJD3, COX5B, PAIP2, PPP1R2, CARD8, AKR7L, SLTM, UGP2, TOP2A, USP17L10, RABL2A, BMP8A, PEX6, PPFIBP2, NRG2, CEACAM16, KIF9, CYTH1, KRTAP5-7, TCF25, MZF1, CD40, SLC19A2, MLF1, MOV10L1, ANKS3, NPHP4, COQ7, RFX2, PSG4, ERAP1, SPDYA, CRIP2, SPATS1, PLPP6, NELFA, HARS2, OPN1MW2, PLEKHB1, KIR2DL3, NACA, FAM114A1, DDX41, EBI3, FAF2, ASAP2, DRD2, EXO5, MTMR12, DDX1, LYPD3, XPA, PLEKHD1, CELSR2, PIBF1, BCAM, RPH3A, RAB11FIP4, GBP7, TAF12, CLU, CTTN, EPS15L1, ALS2CL, ANKRD42, KAT5, MEA1, TSSC4, USP29, CCR2, OR2T29, DOCK4, NLRX1, PEX14, IKBIP, ZC3H11D, TAF1B, USP53, SMN2, CHAF1A, TBC1D3B, KRTAP4-8, GNGT2, KRT12, CFAP263, ZNF692, CHTF8, DPYSL4, NCMAP, VPS4B, IFT140, SGSM2, THNSL1, ANKRD34B, EXD2, CLEC18C, M1AP, CABIN1, RSRC1, GOLGA6L1, MBD6, COL6A2, HSD17B1, ERH, ARHGEF10L, KCNQ1, MPP3, RPA2, AVPR1B, OR51L1, ACE, SART3, MAT2B, CYS1, HERPUD1, OMG, TTBK1, KCNH1, ALOX5, DNM2, IL18BP, NUDT8, ARHGAP21, NUDT22, CCL15, P2RX3, GAL3ST2, MRPL36, BEND5, GSK3A, SYT1, PHF20, ARL16, GSX1, LPCAT4, C1QL1, ASCC2, UBXN10, MED10, CTAGE15, SOCS7, C11orf68, KIF5A, RSRP1, SYCE1, SIN3B, FLOT2, XDH, GPR87, SPG21, DTYMK, ZNF335, PROCA1, TRIP4, ASAH2B, SCRN2, B3GNT3, CSF1, RANGRF, DFFA, HNRNPA1, HMGCS1, ERBB4, PDE6G, SLIT3, PWP1, MYO19, IL17REL, MRNIP, INPPL1, NFKBIE, TBC1D3G, CBY3, ENO3, TRIM59, OR51G2, EPAS1, MTMR3, ILF3, EML5, FGD2, LRATD2, FXN, UNK, CCL3L3, CMBL, LPCAT1, PANX2, BTNL3, LHFPL4, IQGAP2, RANBP17, SPECC1, NDFIP1, SEMA3D, CDHR2, PDPR, FABP5, ERAL1, MYEOV, LVRN, SLC16A4, SLC34A1, CNFN, VSTM2L, CACNB1, ENO1, ACSF2, PGAP3, SULT2B1, ALB, OTUD6B, NARS2, FGFR4, GALE, PCGF3, NUP35, LRTOMT, PGM5, STAT1, GEN1, PSD3, PSMD7, NUDT16L1, MRGPRF, PBLD, EFTUD2, MMAB, ADI1, NNT, ALDH3B1, HMMR, CDH13, TMED9, ALDH3B2, LCP1, KRT16, DCAF4L2, TRIM47, RNF126, TEX44, HDGF, BHLHE22, GBP4, TRPM5, TMEM39B, HLA-A, DCP1A, TANC2, FSD1, TULP1, VASN, ABI3, ADGRL3, AGAP6, CD177, C5orf34, CMC1, PRTFDC1, CADPS, NBEAL1, BAP1, BTBD10, SOST, ACO1, HORMAD1, HHIPL2, TBC1D3, LAT2, SYT17, TRIM67, SEMG1, SEC24A, PAOX, KIR2DL4, MSH2, IL17C, TGFB2, BSN, EPHX1, CFAP20, VAMP8, CLTA, MROH2B, KRTAP2-2, FKBP2, MRPL10, PDCD6, PHC3, H2BC18, ACKR5, OR2F2, SLC22A24, CSNK2A2, USP17L18, H2AX, CIMIP2C, GOLGA6L9, SNF8, CENPH, PGBD2, FOLR2, DHDDS, CLPTM1L, KANSL1, CBL, MED19, HYOU1, C19orf12, GPR176, MEGF10, MS4A6A, DMRTA1, TMEM25, DHCR7, RPS27, NGF, GLYR1, ZNF879, HAVCR2, SEPTIN9, RNF135, GPR39, DNAI2, CCDC116, MRAP2, CHORDC1, ATP1A3, TMEM174, MCM9, POLL, EME1, OR52B2, TLCD1, EFNA1, PGC, SPR, ALG6, S100A7A, NDRG4, ROR1, HYPK, MAP6, MTIF2, SMUG1, CLIC4, GNL3L, CLRN2, HPCAL1, ZNF30, SMYD2, ATP5MJ, LRRC49, NLGN1, CD300LG, CTNND2, GDAP1L1, OXCT1, OR56A4, TTYH2, CAPSL, SCOC, NAGLU, MARCHF9, YIPF5, ANKRD55, MECP2, RUFY1, ZNF675, CHD3, TELO2, THEMIS2, RSPH14, SEPTIN12, TMX1, ACOT13, TRPA1, TEDC1, USP17L29, FGR, ATP1B3, IFNA4, NOP16, ABLIM3, BCL9L, DEFB131A, AZIN2, TNFRSF10A, CCL3L1, GRIN2D, ADAMTS2, PNPO, KLF5, NECTIN2, EFNA3, C16orf96, SLC25A30, MLX, USP17L15, UBE2L3, TTLL6, STX12, PRAMEF18, YPEL4, ZNF558, SYT11, PDLIM1, SRSF2, DND1, EPOR, CLCA2, AKR7A3, MRPL24, CLEC19A, SCGN, GPLD1, PRSS3, CDHR1, COA3, ABT1, DENND4C, INO80, ZNF835, HEATR6, CLDN5, MPG, MS4A4A, POLR3G, NTPCR, ACTR2, WWC1, TMPRSS4, SDCCAG8, TPT1, HPR, RETSAT, NR2E1, LSM11, GOLGA6L6, SRF, PRAMEF4, TXLNA, CFHR1, RUNDC1, SLC5A9, OPHN1, REG1B, ZNF18, FAM47E-STBD1, ZFAND6, TRIM65, SP2, FABP6, ACR, SHMT1, SFXN4, KDM2A, ADAMTS8, TEKTIP1, NCOA5, ARHGAP22, NISCH, UPK2, XKR8, EHD1, SMIM24, POGLUT2, SLC30A5, TXK, PSMD11, TOPBP1, RGS14, SHC1, ABCD2, DCAF8L1, DIP2C, OR10A6, PI16, GOLGA6L2, ARRDC3, EFR3B, PSG5, XYLT2, LSAMP, CATSPER2, POP7, KCNMB1, B4GALT7, DPPA2, MYL5, CTAGE4, UVRAG, SDHB, TSPOAP1, PPP1R8, TF, SYNRG, MYOG, TUBA1C, GRIK5, PIGW, THG1L, NFE2L1, TMPO, PORCN, CRHBP, DR1, DPRX, CORT, PDCD2L, ZNF684, DNM1, USP47, MSGN1, KIAA0232, ZIM3, LCN2, MXRA7, IFNA14, PDZK1, EPN2, PHKA2, THRA, PLEKHA6, WFDC12, CCL1, GOSR1, GRWD1, SLC12A7, SPRYD7, PGD, GOLGA8G, PLCB3, TASOR2, SNX2, OR5AN1, XPNPEP3, PALM, GHITM, NHLH2, MRM1, ACTR1B, PDSS1, FOXB1, OXLD1, TENT4B, SEMG2, ODF2L, WFS1, VKORC1L1, ARHGEF19, MKS1, SMPDL3B, NPIPB15, IARS2, SLC46A1, PLAC8, ZNF346, ZBTB45, ERBB2, KRT20, HEPACAM2, GRAMD1A, CDH18, PELI1, APC, ANKRD36B, SLC7A9, CTNND1, TUT4, RNF167, DNAJC27, CPLANE1, PRLHR, PIAS4, FBXO28, COASY, LRRC27, ANKRA2, SLC22A25, NR1D1, KCTD10, UBE2QL1, OR13D1, NKD2, RNF44, CUL9, SPACA3, PAQR5, PXK, ZNF366, PCDH1, AVIL, TOP3A, HFE, EBP, IMPDH1, FST, STBD1, RHOT1, BANF1, CCL7, RRS1, CPEB4, HS3ST4, ITGB1BP1, XYLT1, RAB14, ANKRD13B, BCL2A1, CRHR1, ATP5F1B, KCTD3, GBE1, METTL23, FOSL1, DENND4B, OTOP1, ZNF195, IFNW1, SPAG5, GBP1, SLC43A1, FRG2C, C11orf24, STAP2, CDC45, SLC13A2, CRAMP1, PSG3, CCL11, TNFRSF10D, CCDC112, MFSD11, MTG1, TUBB3, CYB561, ERF, FAM169A, TSHZ2, PAX2, EIPR1, XRCC5, DPYD, CLCN7, VPS37C, SELE, BRF1, RHOD, YTHDF2, PPIL1, SHISA2, ACTL6B, HDGFL2, SLC25A10, MYO1B, CDK3, AP1M2, PRAC1, NMT1, KRTAP3-2, OSR1, MTMR14, SELL, MMP23B, LRRC37A, STAC2, GATB, ZRANB2, DAPK3, TMEM128, IL12B, ABCG4, DOK3, CCDC81, TRAF4, LRRC46, ZNF19, MS4A7, CCL3, FMO2, FAM193A, PLPP2, CHD5, CTDSPL, SLC6A18, CFAP97D1, SERF1A, H3-5, MAP7D1, TMEM220, NT5C1B-RDH14, PRAP1, PAM16, DDX60L, SRR, SIRT6, ALLC, ARHGEF35, HSPB8, PDIA3, SLC51B, COG3, OR2T35, BORA, ZFHX3, IFNA7, BTBD18, ASZ1, HOXC10, ZNF491, TGOLN2, MYOT, GPR157, CACUL1, CCNDBP1, ATP10B, KPLCE, SPACA4, OR52L1, GIT1, DCST1, GLIPR2, PPIH, YIF1B, FAIM, LRFN4, CASC3, USP17L27, RYR1, UBR4, FAAP24, OR6C3, RBM39, VPS25, CCDC66, TMEM107, ZCCHC9, SLFN13, ALOXE3, CALCOCO2, LCE4A, STEAP4, FMO1, GIPC3, MRPL12, ZCWPW2, RHNO1, AGGF1, LAPTM5, BLVRA, PAQR6, KRT39, WNK3, B3GALT1, CCL23, NICN1, OTUD1, RPL37A, ARHGAP27, SKIC3, ALOX12B, PTX4, ZNF264, EVI2B, GOLGA8A, OR51G1, WDR7, PPCS, C8orf48, SART1, CALU, SQSTM1, LAMC2, URGCP, ZNF333, OTULINL, SIPA1L2, EPHA2, RECQL5, DUSP1, FNTB, HES3, CARTPT, SH2D3C, RLIG1, RPL38, ITGA3, LYST, GRK7, LMBR1L, SLC6A19, UNC13A, JPH2, NUCLEOLIN, SPHK2, SUSD5, CXCR5, CKMT2, FIRRM, MSX2, RAB1A, SIL1, PTK7, UCK2, MTARC2, FAM185A, HARS1, RBL1, DUSP9, MED26, ENTPD1, OR1B1, ALDH18A1, ERCC5, OR13C2, KRT10, ZNF322, TIAM1, SP6, PRAMEF12, NDUFS6, NPM2, TEFM, TSSK1B, CCL2, ABHD18, OTULIN, PROK1, RDH14, CDC6, PCDH9, DNAJC7, RTP3, GAREM2, FNDC10, MARCHF11, PTGES2, PTGES3L-AARSD1, C5orf52, GSTT4, TFAP4, CRTC2, GFAP, H4C14, GOLGA4, S100Z, XRCC4, FGF4, FAM20B, CNIH2, RUVBL1, GALNT18, PURA, TKTL1, COL6A5, KCNJ1, PDCD1, CDKN1C, TNFAIP8L2-SCNM1, TMEM40, PCDH12, ZNF32, NUBPL, SCN2A, RIMKLA, EAF1, CCND1, USP17L30, FAM89B, OR2T27, TECRL, TERT, PLPPR5, HYI, PLA2G2D, APOD, IDNK, NQO2, SLC25A3, ZNF500, ATPSCKMT, ADORA1, ZNRD2, FOXR1, PRDX3, IGIP, RAF1, FCRL5, DBN1, CBX4, LCE6A, CLN8, CRYBG2, ADCY3, MARK1, PPM1B, HABP4, KIF1C, DEFA1B, TMED5, LSM14A, VAC14, KPNB1, SORD, SLC25A17, SERF1B, RIPK1, PCNX3, ABCD1, OSER1, METTL18, EFNA4, SLC5A10, DDTL, GSTT2B, ACAD10, PRAMEF7, RASGEF1C, RBIS, LCE1E, NEUROD2, FBXO8, EXOC3, FGF10, ZNF717, LARS1, PSG8, IFNA21, PRKACG, BBLN, PKD2L2, DPH5, MED24, EIF1AD, FSIP1, OR2F1, FCAR, KRTAP3-3, DCAF7, PER1, MOGAT2, CIB3, EVI2A, RPL22, TBC1D3L, NBAS, USP17L21, ADGRB3, CD226, OR9G4, APLNR, RSKR, FTSJ1, SERPING1, TTC36, GRAPL, VRK1, CFHR4, BRINP2, SIX3, LUC7L3, C1orf185, GNPDA1, VILL, MMEL1, ZNF622, ATAD3B, TMPRSS13, GBP5, BEND4, GOLGA8S, GALNTL5, CCDC38, HAPLN1, TMEM121, CST6, EPHB6, CDKN2A, PARPBP, CA3, RASA4, DCAF5, CALY, NT5C1B, ZNF683, DDX19B, TUBG1, PARP8, GARIN1A, COLEC11, KDM6B, TUBB8, PLEKHG4B, RNF111, PSMC3IP, IKBKE, PNCK, UPK3BL1, CST11, GPX2, MAP3K11, ODAD4, DNAH2, ZNHIT3, MREG, PSMD5, STAB1, LRIF1, ZAN, SRFBP1, OR56A1, MMP26, EMC1, GGN, PPIB, NUTM2D, DDX28, MRPL2, OSMR, PRELID1, DLX4, DEFA4, MS4A6E, NSMAF, CCNB1, TMEM184C, MIEN1, TIMM23, DHX8, FGD1, AMY1B, SLC50A1, BLTP2, CRYGN, INHBC, NLE1, HEATR3, GPX7, SRRM1, GRB7, RPL10A, LRATD1, CASQ2, FCHO1, AKR7A2, MATN1, KLC2, MISP, PLEKHM2, LAMP2, SMIM22, KMT2D, SYNGR1, RAB42, DEFA1, CAPG, CTNNA1, UBE2Z, CDK5R1, AARSD1, LY9, NLN, CFAP58, DELE1, UIMC1, ESRP2, URGCP-MRPS24, DHRS11, CCDC50, CLK4, KLF11, TRAPPC3, ITPRIP, FOLR3, IRX2, TFR2, SNRNP25, LAX1, RASSF5, ODC1, R3HCC1, OR5AK2, HMX1, KRT17, ANKRD26, C10orf67, GPR15LG, AMT, GZMK, DNAJA2, MRPS11, WNT9B, CCRL2, SPSB1, CLEC4M, ZAP70, UNC13D, PSMC1, PRR15L, HPN, TOB2, ASTN2, USP17L22, TANC1, DERL3, TP53I13, BCL3, TMEM167A, TKFC, PTTG1, OR5C1, HSD17B3, CCL8, IL10RA, FGF17, SLC6A8, RPL22L1, HOXC11, TRIM13, SOS1, PGA4, ITGA8, UTS2B, FERMT3, FRS3, THAP4, ERAP2, SMC6, FUOM, PPP1R15B, ZNF574, SLC30A10, CETN3, QDPR, NFS1, FTH1, WDR55, L3MBTL2, FHIP1B, CCL4L2, OR1L6, FBXW2, GPM6A, PRMT7, UFD1, DHX38, ADORA2B, EIF2AK4, BAD, MGAT1, KRTAP1-3, LRTM3, SERF2, GATAD2B, ELOF1, CCNQ, C1orf115, PRKAG2, TMC6, MGRN1, AK1, ANK2, DGAT2, GSTT1, CIC, COA4, PROM1, REG3A, UGT2B28, EPRS1, PRKCSH, TUBAL3, GREB1, FANCA, WNK4, ASB13, CHMP2A, OPN1LW, MMP28, RPL18A, PTGES3, MED8, RGPD2, BRCA1, LRRC75A, ISG20L2, ALDH9A1, CCDC181, UACA, NOP10, DNAJA3, RCE1, ATP13A2, KIF18B, ETV4, CEP128, LRPPRC, SRI, RAB24, SGMS1, APAF1, CAMK4, DDX6, CDHR3, AFP, GTF2H2, SYNGR4, KATNAL1, EEF2, ARHGEF10, AOC2, SMN1, PRPSAP2, ZBTB44, HMGN2, FAM47E, PPARGC1A, LGALS8, COPRS, ZNF439, HMGCR, KCNN2, DHRS13, CEP290, EMP3, AMY1A, NDUFB7, DOHH, ZPBP2, NEK8, WFDC5, EFCAB5, IGFBP4, GLI1, OVOL1, ZBTB49, CTSE, PPP2R5B, MFAP3L, OPALIN, EZH1, OR2T11, PGLYRP4, VAT1, POLA2, PAFAH1B3, PXDN, TRIM73, KCTD21, SDF2L1, NKIRAS2, SREK1IP1, CCL14, FAM110C, R3HDM2, SCYL1, KRTAP5-9, OPN1MW, CNGA4, AK2, NBR1, USP17L20, MFSD12, CHMP7, USP17L11, KRT9, LCE1B, TRAPPC4, SCNM1, TPM1, MTCH1, ERGIC1, FGF3, ZNF792, TEX22, ZMAT5, POFUT2, SPATA21, CHRM4, CCDC192, COL8A2, MTAP, METTL1, FMO3, TIMM10, NHERF4, DNAJB13, ENG
